Gene lists read by software from the paper's tables and supplementary files (Rummagene). Names were converted to human gene symbols, whatever the organism studied; row order is not kept.

Genes (178): ABCA1, ABCB1, ABCB11, ABCG8, ADIPOQ, AGO2, AKT1, APOA1, APOB, AR, BCL11A, BCL2, BCL6, BMAL1, BRCA1, CCND1, CDK2, CLOCK, COPS2, CREB1, CREBBP, CTNNB1, CYP19A1, CYP1A2, CYP2B6, CYP2E1, CYP3A4, CYP7A1, DR1, EP300, ERBB2, ESR1, ESR2, ESRRA, ESRRB, ESRRG, EWSR1, FABP1, FABP6, FKBP1A, FKBP1B, FKBP4, FOS, FOXL2, FOXO1, FOXP3, GCH1, GPS2, HDAC1, HDAC3, HIVEP1, HNF1A, HNF4A, HNF4G, HSP90AA1, IKBKB, INS, JAZF1, JUN, KAT2B, KLF4, KLK3, LCK, LEP, LMX1A, LMX1B, LPL, MAPK1, MAPK8, MED1, MED24, MEF2D, NANOG, NCOA1, NCOA2, NCOA3, NCOA6, NCOR1, NCOR2, NFKB1, NISCH, NOS3, NPAS2, NR0B1, NR0B2, NR1D1, NR1D2, NR1H2, NR1H3, NR1H4, NR1I2, NR1I3, NR2C1, NR2C2, NR2C2AP, NR2E1, NR2E3, NR2F1, NR2F2, NR2F6, NR3C1, NR3C2, NR4A1, NR4A2, NR4A3, NR5A1, NR5A2, NRBP1, NRF1, NRIP1, NRP2, PAX6, PCK2, PGR, PITX3, PML, PNRC2, POMC, POU5F1, PPARA, PPARD, PPARG, PPARGC1A, PPARGC1B, PSMC1, PSMD2, RARA, RARB, RARG, RARS1, RASD1, RELA, RERE, RGL2, RNF14, RORA, RORB, RORC, RPS27A, RXRA, RXRB, RXRG, SCNN1A, SGK1, SIRT1, SIX3, SKP1, SLCO1B1, SMAD3, SMAD4, SMARCA2, SMARCA4, SMARCD3, SOX2, SOX9, SP1, SRC, STAR, STAT1, STX17, SUMO1, TAB2, TAF15, TCF12, TCF3, TFG, THRA, THRB, THRSP, TMPRSS2, TRERF1, TRIM24, UBC, UBE2I, USF2, VANGL2, VDR, WT1
Column: pone.0252901.s006.xlsx-node_connectivity-SI_6_This_supplementary_table_summarises_the_degree_number_of_connections_that_each_node_makes_in_each_Basal-specific_network
Caption: table containing all 178 nodes and their corresponding degrees across networks is shown in **S6 Appendix**  Summary of node degree from Basal-specific networks.This summarises the number of degrees of each node across the eight Basal-specific networks.(XLSX)  Click here for additional data file

Paper: PMC8221501
